Paper: PMC8961362
Gene lists read by software from the paper's tables and supplementary files (Rummagene). Names were converted to human gene symbols, whatever the organism studied; row order is not kept.

Column: Table_11.xlsx-Supplementary_Table_11-Unnamed_2
Caption: terms by 24, 14, and 26 DEMs at 10, 25, and 50 DPI, respectively (**Supplementary Table 11**)  Neuron apoptotic process-related target genes regulated by the DEMs at 10, 25, and 50 DPI  Click here for additional data file
Genes (31): ADAM8, AGT, AMBRA1, APP, ATP7A, BBC3, CCL3L1, CLCF1, CNTF, CNTFR, EPHA7, FAS, GATA3, HYOU1, KDM2B, MECP2, NONO, NTRK1, PARK7, PCSK9, PINK1, RAPSN, SET, SNCB, TGFB3, TP53, TP63, TYRO3, VEGFB, XIAP, ZPR1

Column: Table_15.xlsx-Supplementary_Table_15-Unnamed_2
Caption: be out of control because of decreased miR-30c-3p, let-7a, and let-7d-5p at 50 DPI (**Supplementary Table 15**)  Target genes in TCR signaling pathway regulated by the DEMs obtained at 10 and 50 DPI  Click here for additional data file
Genes (36): AKT2, BCL10, CD247, CD3D, CD4, CD40LG, CD8A, CD8B, CDC42, CSF2, FYN, IKBKB, IKBKG, IL10, LAT, LCK, MAP2K2, MAP3K14, MAP3K8, MAPK1, NFKBIE, NRAS, PAK1, PDPK1, PIK3CD, PIK3R1, PIK3R5, PLCG1, PPP3CB, PTPN6, RELA, TEC, TNF, VAV1, VAV3, ZAP70

Column: Table_8.xlsx-Supplementary_Table_8-Unnamed_2
Caption: GO terms were identified as potential targets of 32 DEMs at three time points (**Supplementary Table 8**)  Unfolded or misfolded protein response-related target genes regulated by the DEMs at 10, 25, and 50 DPI  Click here for additional data file
Genes (29): ATF3, CALR, CALR3, CCT3, CLU, CREB3, CRYAB, DERL1, DNAJA2, DNAJA4, DNAJB13, DNAJB5, HSP90AA1, KIF16B, LONP1, LONP2, PDRG1, PTPN1, RNF5, SSUH2, TCP1, TOMM20, TOR1A, TRAP1, UFD1, UXT, VAPB, VBP1, YOD1

Column: Table_10.xlsx-Supplementary_Table_10-Unnamed_2
Caption: 50 DPI, respectively, by the DEMs in GO or KEGG terms tagged with autophagy (**Supplementary Table 10**)  Autophagy-related target genes regulated by the DEMs at 10, 25, and 50 DPI  Click here for additional data file
Genes (55): ACIN1, ALPK1, AMBRA1, ANXA5, ASB2, ATG16L2, ATG2A, ATG4A, ATG7, ATP5IF1, BLOC1S1, C5, CAPS, CASP1, CD93, CDC37, CDKN2D, CHAF1B, FIS1, FZD5, GABARAP, GABARAPL1, GMIP, ITGB4, ITPKC, KAT2A, KAT8, LMCD1, MAP1LC3A, MRPS2, MTOR, MYOM1, NEFM, NPC1, NRBF2, PINK1, PPY, PYCARD, RAB24, RNF5, RUBCN, S100A8, S100A9, SNAPIN, SQSTM1, SUPT5H, TBC1D25, TIGAR, TP53, ULK1, ULK3, VPS51, WASHC1, WDR45, ZDHHC8

Column: Table_9.xlsx-Supplementary_Table_9-Unnamed_2
Caption: GO terms were potentially enriched by DEMs at 10, 25, and 50 DPI, respectively (**Supplementary Table 9**)  Oxidative stress-related target genes regulated by the DEMs at 10, 25, and 50 DPI  Click here for additional data file
Genes (54): ABL1, ADPRS, APOD, APP, APTX, ATP7A, CCL19, CLN8, CRYAB, DUOX1, DUOX2, EPX, ERCC3, ETFDH, EZH2, FBLN5, GCLC, GPX2, GPX5, HYAL1, HYAL2, IDH1, KDM6B, LONP1, MPO, NEIL1, NME8, NONO, NOX1, PARK7, PDK2, PINK1, PLK3, PRDX1, PRDX2, PRDX3, PRDX5, PSAP, PTGS1, PTPRN, PXDN, ROMO1, SESN2, SOD2, SRC, STK25, STX4, TNFAIP3, TP53, TPM1, TRAF2, TRPM2, UCP3, VRK2

Column: Table_12.xlsx-Supplementary_Table_12-Unnamed_2
Caption: apoptosis by inducing increased expression of TNFA and TNFAR1 during acute T. gondii infection (**Supplementary Table 12**)  Target genes from Apoptosis pathway regulated by the DEMs obtained at 10, 25, and 50 DPI  Click here for additional data file
Genes (34): AKT2, BAD, BBC3, CAPN1, CTSF, CTSH, CTSW, DFFB, DIABLO, FADD, FAS, GADD45B, GADD45G, HTRA2, IKBKB, IKBKG, MAP2K2, MAP3K14, MAPK1, NRAS, NTRK1, PIK3CD, PIK3R1, PIK3R5, PRF1, RELA, RIPK1, SEPTIN4, TNF, TNFRSF1A, TP53, TRAF2, TUBA1B, XIAP

Column: Table_14.xlsx-Supplementary_Table_14-Unnamed_2
Caption: NF-κB signaling pathway, showed the opposite expression patterns in acute and chronic infection stages (**Supplementary Table 14**)  Target genes from NF-κB signaling pathway regulated by the DEMs obtained at 10 and 50 DPI  Click here for additional data file
Genes (39): BCL10, BTK, CCL19, CCL21, CD14, CD40, CD40LG, CXCL12, ICAM1, IKBKB, IKBKG, IL1B, IRAK1, IRAK4, LAT, LBP, LCK, LTA, LTBR, MAP3K14, PIAS4, PLAU, PLCG1, RELA, RIPK1, SYK, TAB1, TAB3, TLR4, TNF, TNFAIP3, TNFRSF1A, TNFSF13B, TNFSF14, TRAF2, TRAF3, UBE2I, XIAP, ZAP70

Column: Table_13.xlsx-Supplementary_Table_13-Unnamed_2
Caption: dominated by miR-671-5p, miR-152, miR-320, miR-491, and miR-326, with upregulated expression at 25 DPI (**Supplementary Table 13**)  Target genes from Glioma pathway regulated by the DEMs obtained at 25 DPI  Click here for additional data file
Genes (15): AKT2, ARAF, CALM1, CDKN1A, E2F1, IGF1, MAP2K2, MAPK1, NRAS, PIK3CD, PIK3R1, PIK3R5, PRKCG, SHC1, TP53
